Paper: PMC9241299
Gene lists read by software from the paper's tables and supplementary files (Rummagene). Names were converted to human gene symbols, whatever the organism studied; row order is not kept.

Column: 12864_2022_Article_8694.nxml--Gene
Caption: While sampling peak positions in plots, we discovered additional candidate imprinting genes (Table **2**)  A sample of candidate imprinted genes in Bos taurusZBTB21BCL6POU3F1LCORLBBS9HMGA2GTSE1ANKRD17HCN4CNR1SOBPSIX1TOMM40UNKGABRA5PTENSUFUCNNM1TM9SF3RPLP2
Genes (20): BCL6, HMGA2, CNNM1, CNR1, SUFU, LCORL, GTSE1, SIX1, HCN4, BBS9, ANKRD17, SOBP, PTEN, GABRA5, TOMM40, ZBTB21, POU3F1, TM9SF3, RPLP2, UNK
